Paper: PMC4903004
Gene lists read by software from the paper's tables and supplementary files (Rummagene). Names were converted to human gene symbols, whatever the organism studied; row order is not kept.

Column: 12974_2016_Article_613.nxml--Gene
Caption: normalization, and it showed no variations in response to the experimental treatment (see Table **2**)  Primers used for real-time polymerase chain reaction (qPCR)GAPDHHPRT1GLASTGLT-1OSMOSMR-βgp130HIV LTRIL-1βTNF-αCOX-2iNOSGFAPIL-6
Genes (8): PTGS2, GFAP, GAPDH, SLC1A3, OSM, IL6, SLC1A2, HPRT1
